Gene lists read by software from the paper's tables and supplementary files (Rummagene). Names were converted to human gene symbols, whatever the organism studied; row order is not kept.

Genes (7): PPARA, APOC3, ANGPTL3, PCSK9, APOB, HMGCR, NPC1L1
Column: fendo-15-1434145.nxml-Table_1-Drug_targets

Genes (11): APOB, NPC1L1, ANGPTL3, HMGCR, LDLR, ABCG5, ABCG8, PCSK9, LPL, PPARA, APOC3
Column: fendo-15-1434145.nxml-Table_2-Drug_target

Paper: PMC11772207
